Paper: PMC10657898
Source: Rummagene, which extracts columns of genes from supplementary tables. Genes are given as human symbols even where the study used another organism, and not in the table's order.

Column: DataSheet1.docx-2-Gene
Caption: Click here for additional data file
Genes (5): ABCG2, CYP1A2, CYP2A6, CYP2C9, CYP3A4
